Paper: PMC7640741
Gene lists read by software from the paper's tables and supplementary files (Rummagene). Names were converted to human gene symbols, whatever the organism studied; row order is not kept.

Column: Table_2.docx-0-Name
Caption: down-regulated proteins (including AZGP1, ALDH1A1, KRT families, APOA families, and others) in IBC tissues (**Supplementary Table 2**)  80 Down-regulated proteins of IBC tissues compared to adjacent and normal tissues. Differentially expressed proteins with ≥2-fold lower differences in IBC compared to both IBC-adjacent and normal tissues were screened  Click here for additional data file
Genes (80): KRT2, HBG1, AOC3, HBB, DCN, HP, PRELP, CFH, PIP, HBA2, PLG, COL18A1, EHD2, CAT, FGA, ITGB1, PLIN1, KRT1, LMNA, F2, ITGB4, GC, JCHAIN, TNXB, ECM1, APOA2, HPX, SERPINC1, PEBP1, APOD, HRG, CP, ITIH4, AZGP1, C5, DPT, SOD3, FGB, ANK1, KRT10, SERPINA3, COL6A3, A1BG, APOA4, APOL1, C9, SORBS1, MAOB, COL6A1, SERPIND1, LUM, A2M, KRT6C, PCOLCE, VTN, SERPINA6, KRT5, ORM1, CLEC3B, ALDH1A1, CFB, CLU, PLIN4, APCS, APOA1, CA1, SPTAN1, C4BPA, APOH, SERPINA4, PTN, GGT5, GPD1, IL16, FHL1, ITIH2, KNG1, SPTBN1, C6, AMBP

Column: DataSheet_1.xlsx-Annotation-Input_ID
Caption: of IGF transport,” “negative regulation of immune system process,” “angiogenesis,” and others (Figures 1A–C, **Supplementary Data Sheet 1**)  Annotation and enrichment informations of up/down-regulated proteins of IBC tissues compared to adjacent and normal tissues  Click here for additional data file
Genes (99): CA1, A1BG, CFH, TNXB, HBB, PLIN4, ITGB1, HSPA9, GDI2, SPTBN1, RRBP1, C5, ANK1, AMBP, SERPINH1, AOC3, KRT2, APOA2, HP, KRT6C, PLIN1, SOD3, HRG, SERPINA3, ITIH2, MAOB, KRT5, C4BPA, DCN, C6, MMP11, PIP, ORM1, HPX, FGB, APOA4, HBG1, COL6A1, PCOLCE, APOH, PRKDC, NAMPT, CLU, GC, HSPA4, PLG, FHL1, CP, AZGP1, HBA2, SCPEP1, CCT4, CAT, VTN, A2M, KRT10, SORBS1, COL18A1, APCS, ALDH1A1, GLA, SPTAN1, ITIH4, APOA1, GAPDH, EHD2, JCHAIN, APOD, PTN, ECM1, C9, COL6A3, PEBP1, ITGB4, F2, RPS3, CLEC3B, APOL1, FGA, COL12A1, KNG1, SERPINA4, PRELP, SERPIND1, IL16, KRT1, PGK1, TUFM, LUM, SERPINA6, UGDH, IARS2, GGT5, GPD1, DHX9, SERPINC1, DPT, CFB, LMNA

Column: DataSheet_1.xlsx-Annotation-Gene_Symbol
Genes (100): HBB, SORBS1, LMNA, CFB, AOC3, CFH, KRT5, CAT, DHX9, SOD3, KRT10, HSPA9, HPX, HBA2, FGA, PLIN1, SERPINC1, MAOB, SCPEP1, SERPINA6, IL16, GC, DCN, TUFM, SERPINH1, HP, COL6A1, TNXB, AMBP, SPTBN1, AZGP1, IARS2, CCT4, APOL1, CGA, PLIN4, A2M, SERPINA3, KRT6C, VTN, PRELP, HBG1, C4BPA, PEBP1, KRT1, APOD, GGT5, GAPDH, PTN, APCS, APOA4, SPTAN1, SERPINA4, ORM1, DPT, MMP11, C9, CLEC3B, FGB, ANK1, CP, ITGB4, F2, PRKDC, ALDH1A1, ITIH2, ECM1, UGDH, APOA2, PCOLCE, APOA1, EHD2, C5, SERPIND1, PLG, NAMPT, PGK1, JCHAIN, C6, PIP, CA1, ITGB1, GPD1, KNG1, FHL1, A1BG, COL12A1, RPS3, COL18A1, RRBP1, HSPA4, COL6A3, GDI2, APOH, KRT2, CLU, LUM, ITIH4, HRG, GLA

Column: Table_8.docx-0-Name
Caption: and MMP11 (Supplementary Table 7) and 38 down-regulated (KRT10, KRT1, ALDH1A1, ECM1, and others) (**Supplementary Table 8**)  38 down-regulated proteins of fibroadenoma tissues compared to adjacent and normal tissue. Differentially expressed proteins with ≥2-fold lower differences in fibroadenoma compared to both fibroadenoma-adjacent and normal tissues were screened  Click here for additional data file
Genes (38): GC, HBB, AMBP, APOA4, CAT, DCN, DPT, CFH, APOH, A1BG, GPD1, SERPIND1, KRT10, KRT1, AOC3, FGA, PLIN4, A2M, COL6A1, FGB, LUM, HP, TNXB, PCOLCE, ECM1, PRELP, SOD3, APOB, C4BPA, PLIN1, CLU, KNG1, CA1, C6, ANK1, ALDH1A1, CP, ITIH4

Column: DataSheet_2.xlsx-Annotation-Input_ID; DataSheet_2.xlsx-Annotation-Gene_Symbol
Caption: cell-substrate adhesion,” “regulation of protein secretion,” “regulation of hormone levels,” and others (Figures 2A–C, **Supplementary Data Sheet 2**)  Annotation and enrichment informations of up/down-regulated proteins of DCIS tissues compared to adjacent and normal tissues  Click here for additional data file
Genes (52): COL6A3, HP, F2, SCPEP1, KRT9, HPX, CLEC3B, SERPINA6, DCN, PLG, GAPDH, SOD3, A2M, GC, ALDH1A1, JCHAIN, SERPINC1, DPT, SERPIND1, SERPINA3, CFH, HRG, PRELP, CP, KNG1, APOA4, SORBS1, APOA1, CSRP1, A1BG, AMBP, SPTAN1, HSPA9, LMNA, APOB, KRT10, FHL1, TGFBI, COL6A1, ORM1, SFRP1, PLIN1, C5, TNXB, PCOLCE, C9, C6, VTN, CFB, CCT4, LUM, FGA

Column: Table_6.docx-0-Name
Caption: and normal tissues, including increased expression of STAM, ARF5, ANXA6, SCPEP1, ME2, and WFS1 (**Supplementary Table 6**)  Step-changing of 6 up-regulated and 8 down-regulated proteins in DCIS, adjacent and normal tissues. Differentially expressed proteins with ≥2-fold (higher or lower) differences in DCIS or DCIS-adjacent tissues compared to normal tissues were screened (P<0.05). Next, proteins with higher or lower differences in DCIS compared to DCIS-adjacent tissues were further screened  Click here for additional data file
Genes (14): F2, DSP, KRT1, KRT6C, ANK1, LUM, STAM, KRT10, WFS1, APOA1, ARF5, ME2, ANXA6, SCPEP1

Column: Table_9.docx-0-Name
Caption: expression of six proteins (NUDT19, FBN1, NONO, FLNA, SCPEP1, and galactosidase alpha) in fibroadenoma (**Supplementary Table 9**)  Step-changing of 6 up-regulated and 7 down-regulated proteins in fibroadenoma, adjacent and normal tissues. Differentially expressed proteins with ≥2-fold (higher or lower) differences in fibroadenoma or fibroadenoma-adjacent tissues compared to normal tissues were screened (P<0.05). Next, proteins with higher or lower differences in fibroadenoma compared to fibroadenoma-adjacent tissues were further screened  Click here for additional data file
Genes (12): FLNA, SCPEP1, FHL1, NUDT19, KRT10, NONO, ME2, HBA2, KRT1, KRT6C, FBN1, PLIN1

Column: DataSheet_3.xlsx-Annotation-Input_ID; DataSheet_3.xlsx-Annotation-Gene_Symbol
Caption: catabolic process,” “ECM proteoglycans,” “triglyceride metabolic process,” “regulation of angiogenesis,” and others (Figures 3A–C, **Supplementary Data Sheet 3**)  Annotation and enrichment informations of up/down-regulated proteins of fibroadenoma tissues compared to adjacent and normal tissues  Click here for additional data file
Genes (43): C6, AOC3, HP, ITIH4, MMP11, PRELP, GC, DCN, APOH, CA1, A1BG, PCOLCE, KRT10, VCP, PLIN4, FGB, SERPIND1, CLU, ALDH1A1, DPT, GPD1, C4BPA, KRT1, APOA4, AMBP, KNG1, ANXA6, ECM1, PLIN1, SERPINH1, COL6A1, HBB, SOD3, NNT, A2M, LUM, APOB, FGA, CAT, CP, ANK1, CFH, TNXB

Column: Table_1.docx-0-Name
Caption: HSPA9, RRBP1, PGK1, PRKDC, MMP11, and others compared to both adjacent and normal tissues (**Supplementary Table 1**)  20 up-regulated proteins of IBC tissues compared to adjacent and normal tissues. Differentially expressed proteins with ≥2-fold higher differences in IBC compared to both IBC-adjacent and normal tissues were screened  Click here for additional data file
Genes (19): UGDH, MMP11, PGK1, IARS2, SERPINH1, HSPA4, NAMPT, DHX9, PRKDC, RPS3, HSPA9, TUFM, RRBP1, CCT4, GLA, COL12A1, GDI2, GAPDH, SCPEP1

Column: Table_11.docx-0-Name; DataSheet_4.xlsx-Annotation-Input_ID; DataSheet_4.xlsx-Annotation-Gene_Symbol
Caption: GAPDH, IARS2, CCT4, Galactosidase alpha, NAMPT, NNT, WFS1 coincided with the progression of malignancy (**Supplementary Table 11**)  10 up-regulated and 55 down-regulated proteins with growing level of malignancy in IBC and DCIS tissues. Differentially expressed proteins with ≥2-fold (higher or lower) differences in IBC or DCIS tissues compared to normal tissues were screened (P<0.05). Next, proteins with higher or lower differences in IBC compared to DCIS tissues were further screened  Click here for additional data file
Genes (64): CFB, ANK1, HBB, C4BPA, LMNA, VTN, IARS2, PLG, LUM, SOD3, HP, ITIH4, PIP, KRT6C, WFS1, SERPINC1, JCHAIN, KRT5, SPTAN1, SERPINA6, FHL1, GAPDH, SERPIND1, CAT, AOC3, HBA2, HPX, A2M, SPTBN1, KRT2, GC, ALDH1A1, NAMPT, HSPA9, C9, TNXB, F2, SERPINA3, A1BG, ORM1, NNT, FGB, CLEC3B, APOA1, HRG, RRBP1, COL6A3, DCN, COL6A1, C6, APOA4, PLIN1, PRELP, KRT10, CP, PLIN4, PGK1, KNG1, SERPINA4, CCT4, CFH, KRT1, AMBP, CSRP1

Column: Table_5.docx-0-Name
Caption: SCPEP1 (Supplementary Table 4) and 48 down-regulated proteins (including KRT10, APOA1, ALDH1A1, and others) (**Supplementary Table 5**)  48 down-regulated proteins of DCIS tissues compared to adjacent and normal tissues. Differentially expressed proteins with ≥2-fold lower differences in DCIS compared to both DCIS-adjacent and normal tissues were screened  Click here for additional data file
Genes (48): SFRP1, APOA4, CSRP1, PCOLCE, CP, JCHAIN, A1BG, FGA, ORM1, CLEC3B, SORBS1, KRT9, DCN, F2, SERPINA3, GC, SOD3, C9, APOA1, HPX, DPT, KNG1, PRELP, COL6A3, TGFBI, TNXB, COL6A1, PLIN1, CFH, SERPIND1, VTN, AMBP, PLG, CFB, ALDH1A1, APOB, LMNA, A2M, KRT10, FHL1, SERPINA6, SERPINC1, C6, C5, SPTAN1, HP, HRG, LUM

Column: Table_3.docx-0-Name
Caption: others that were increased in IBC tissues compared to the IBC-adjacent and normal tissues (**Supplementary Table 3**)  Step-changing of 7 up-regulated and 11 down-regulated proteins in IBC, adjacent and normal tissues. Differentially expressed proteins with ≥2-fold (higher or lower) differences in IBC or IBC-adjacent tissues compared to normal tissues were screened (P<0.05). Next, proteins with higher or lower differences in IBC compared to IBC-adjacent tissues were further screened  Click here for additional data file
Genes (18): NNT, HBA2, FLNA, KRT6C, GLA, ME2, CSRP1, HBB, PRDX2, LUM, KRT10, KRT2, SCPEP1, CA1, CALD1, MMP11, KRT1, PLEC

Column: Table_7.docx-0-Name
Caption: normal tissues, there were six up-regulated (ANXA6, VCP, SERPINH1, galactosidase alpha, NNT, and MMP11) (**Supplementary Table 7**)  6 up-regulated proteins of fibroadenoma tissues compared to adjacent and normal tissues. Differentially expressed proteins with ≥2-fold higher differences in fibroadenoma compared to both fibroadenoma-adjacent and normal tissues were screened  Click here for additional data file
Genes (5): MMP11, VCP, SERPINH1, ANXA6, NNT
